Gene lists read by software from the paper's tables and supplementary files (Rummagene). Names were converted to human gene symbols, whatever the organism studied; row order is not kept.

Genes (13): CXCL12, CCL2, CXCL9, VEGFA, CCL5, LIF, CCL7, KITLG, CCL3, MIF, CCL4, TNFSF10, CXCL10
Column: Presentation_1.pdf-3-IL18

Paper: PMC10882095
